Paper: PMC9820747
Source: Rummagene, which extracts columns of genes from supplementary tables. Genes are given as human symbols even where the study used another organism, and not in the table's order.

Column: ijms-24-00395.nxml--Markers_Commonly_Used_for_Identification
Genes (6): CD24, CD34, CD44, PLAUR, PROM1, THY1
